Paper: PMC4766443
Source: Rummagene, which extracts columns of genes from supplementary tables. Genes are given as human symbols even where the study used another organism, and not in the table's order.

Column: srep22157.nxml--Gene
Caption: were selected based on the evidence of association with LI and/or DD in humans (**Table 1**)  List of genesATP2C2CMIPCNTNAP2DCDC2DYX1C1FOXP2KIAA0319NFXL1ROBO1ROBO2
Genes (10): ATP2C2, CMIP, CNTNAP2, DCDC2, DNAAF4, FOXP2, KIAA0319, NFXL1, ROBO1, ROBO2
